Source: Rummagene, which extracts columns of genes from supplementary tables. Genes are given as human symbols even where the study used another organism, and not in the table's order.

Genes (34): AGER ATAD5 B2M BTN3A1 CD226 CEBPG CTSS DEFB126 FOXP3 GATA3 GRAMD4 HLA-DMB IFNA4 IL10RB IL13RA2 IL6 IL7R LILRB1 LILRB3 MAD2L2 MUC15 NFKBID PGLYRP3 PIK3R6 PRKCZ PSMA3 PSMB11 RC3H1 RFTN1 SASH3 TGFB2 TNFSF13B TREX1 ZBTB7B
Column: Data_Sheet_1.xlsx-S6-Unnamed_66
Caption: = 125 and GSE57495 (n = 63), were utilized as the external validation cohorts (**Supplementary Table S1**)  Click here for additional data file

Genes (33): B2M BTN2A1 CAMP CCR7 CD300A CGAS CLCF1 CNPY3 CSK DCST1 DNASE1 ENPP3 F2R HCST HLA-E IFNA5 IL10 IL18 IL36RN IL6R MAVS MERTK NDFIP1 PRDX4 PSMA4 RAET1L RFTN1 RIPK2 RIPK3 TGFB3 TICAM1 TRPM4 ZBTB7B
Column: Data_Sheet_1.xlsx-S6-Unnamed_67
Caption: = 125 and GSE57495 (n = 63), were utilized as the external validation cohorts (**Supplementary Table S1**)  Click here for additional data file

Genes (31): ARPC1A C5AR2 CD160 CD300C CD55 CLEC10A CMTM3 CTLA4 DCST1 DNASE1L3 FCRL3 HLA-F IFNA6 IFNAR2 IL12B IL18R1 IL27 IL6ST INAVA JAK3 LEF1 MASP2 NUDT21 PSMA5 PSME4 PTPRC SERPINB9 TLR3 TMC6 TNFSF13 WIPF2
Column: Data_Sheet_1.xlsx-S6-Unnamed_68
Caption: = 125 and GSE57495 (n = 63), were utilized as the external validation cohorts (**Supplementary Table S1**)  Click here for additional data file

Genes (33): A2M AGPAT2 CD80 CFHR4 CMKLR1 CTNNB1 CYP4V2 DENND1B FBXW11 GCSAML HHLA2 HLA-G IFNA7 IL13RA2 IL20RB IL23A IL7R KARS1 LILRB1 MTOR MUCL1 NCKAP1 PDAP1 PIBF1 PRKCZ PSMA6 PVR PYHIN1 RBP4 RNF8 TLR4 TNFRSF21 WDR5
Column: Data_Sheet_1.xlsx-S6-Unnamed_69
Caption: = 125 and GSE57495 (n = 63), were utilized as the external validation cohorts (**Supplementary Table S1**)  Click here for additional data file

Genes (32): APOBEC3F ARID5A ATP7A CD86 CHRNB4 CTSB DAB2IP EXO1 GATA3 GPI HFE HSPH1 IFNA8 IL10 INS IRAK3 KIR2DL4 MALT1 MAPK3 NECTIN2 OLFM4 PIK3AP1 POPDC1 PSMA7 PUM2 RC3H1 RC3H2 REG3G RNF168 TNF TRIM38 XCL1
Column: Data_Sheet_1.xlsx-S6-Unnamed_70
Caption: = 125 and GSE57495 (n = 63), were utilized as the external validation cohorts (**Supplementary Table S1**)  Click here for additional data file

Genes (31): APBB1IP APLF ARG1 B2M CCL19 CCT2 CD200R1 CD28 CLEC4C CLU CREB3 CTLA4 CTSK CYP19A1 GNL1 HLX IFNA10 IL12A INPP5D IRAK3 LILRA4 LILRB1 MALT1 NLRP3 NOD2 PSMB1 RNF125 SHLD3 SOCS5 TNFRSF1B TRAFD1
Column: Data_Sheet_1.xlsx-S6-Unnamed_71
Caption: = 125 and GSE57495 (n = 63), were utilized as the external validation cohorts (**Supplementary Table S1**)  Click here for additional data file

Genes (29): BTNL3 CD55 CEBPA CFHR4 CR1 CTSL DLG1 DUSP10 FFAR3 HMOX1 IFNA13 IL12B IL27RA JAK3 MAVS NFAM1 NPC2 PGLYRP2 PPM1B PSMB2 RC3H2 RIGI SPPL3 STAT6 TRAF2 TRAFD1 TREX1 UNC13D XCL1
Column: Data_Sheet_1.xlsx-S6-Unnamed_72
Caption: = 125 and GSE57495 (n = 63), were utilized as the external validation cohorts (**Supplementary Table S1**)  Click here for additional data file

Genes (30): AGER BCL6 BTLA CD300A CD40 CEBPB CR2 CTSS ERCC6 H2BC21 HPX IFITM2 IFNA14 IL12RB1 KIR2DL4 LY96 MALT1 NFKBIZ PGLYRP3 PPP3CB PRKCZ PSMB11 PSMB3 SERINC3 SHLD3 SMAD7 SPINK5 STX4 TRAF6 ZFPM1
Column: Data_Sheet_1.xlsx-S6-Unnamed_73
Caption: = 125 and GSE57495 (n = 63), were utilized as the external validation cohorts (**Supplementary Table S1**)  Click here for additional data file

Genes (30): ARG1 BTNL3 BTNL9 CCR7 CD40LG CIB1 CMTM7 COLEC10 CREBBP DAB2IP DDT F2 FYN HSPD1 IFNA16 IL18 JAG1 LILRA2 LILRB4 MAP3K7 MIF NPLOC4 PARK7 PSEN1 PSMB4 RNASE7 SLC11A1 STK11IP TNFSF4 XCL1
Column: Data_Sheet_1.xlsx-S6-Unnamed_74
Caption: = 125 and GSE57495 (n = 63), were utilized as the external validation cohorts (**Supplementary Table S1**)  Click here for additional data file

Genes (30): ARG2 ARPC1A CCR2 CMTM3 CRK CYBA CYLD DCAF1 F2RL1 GPR183 H2BC12 IFNA17 IFNG IFNK IRF1 LILRA1 LILRB4 MID2 MLH1 NLRP6 NOD2 POLR3F PRKDC PSMB5 SLAMF6 STAT6 TFRC TREX1 VSIG4 XRCC6
Column: Data_Sheet_1.xlsx-S6-Unnamed_75
Caption: = 125 and GSE57495 (n = 63), were utilized as the external validation cohorts (**Supplementary Table S1**)  Click here for additional data file

Genes (31): APLF CFH CLEC12B CMKLR1 CRKL CXCL13 CYLD DENND1B FCER1G FFAR2 GALP HTRA1 IFNA21 IRF7 LILRA2 LRG1 MAP3K7 MSH2 NLRP3 POLR3G PSMB6 PTGER4 RAET1G SLC11A1 TAB3 TGFB1 THOC1 TRIM31 TUSC2 WNT5A ZNF675
Column: Data_Sheet_1.xlsx-S6-Unnamed_76
Caption: = 125 and GSE57495 (n = 63), were utilized as the external validation cohorts (**Supplementary Table S1**)  Click here for additional data file

Genes (30): ADAMTS13 BST2 BTK CFHR1 CLEC4C COLEC10 DLG1 FCER2 FOXP3 FZD5 H2BC11 HMGB4 IFNB1 IL1B JAK3 LGALS3 MUC17 NLRP3 NUDT21 POLR3C PSMB7 RAB27A RAET1L RIPK3 SH2D1B SIN3A SLAMF8 TIRAP TLR4 UNC13D
Column: Data_Sheet_1.xlsx-S6-Unnamed_77
Caption: = 125 and GSE57495 (n = 63), were utilized as the external validation cohorts (**Supplementary Table S1**)  Click here for additional data file

Genes (29): AP1G1 ARG1 BTN3A2 CD160 CD226 CFHR2 CUEDC2 DOCK1 DRD2 DUSP22 EMP2 ERMAP EXOSC3 FCGR2B IFNG IL1R1 LGALS9 MAP3K7 MRGPRX2 PGLYRP1 PSMA8 PSMB8 RARA REG3G SH2B2 TFRC TIRAP TKFC TP53BP1
Column: Data_Sheet_1.xlsx-S6-Unnamed_78
Caption: = 125 and GSE57495 (n = 63), were utilized as the external validation cohorts (**Supplementary Table S1**)  Click here for additional data file

Genes (28): ADGRE1 ANKRD17 BTK BTN3A1 CCT8 CHUK CPB2 DHX9 DUSP3 EXOSC6 FER HEXIM1 HPX IFNW1 IL2 LTA LYN MUC15 MZB1 NR4A3 PGLYRP2 PGLYRP4 POLR3A PSMB9 RELB TGFB1 TRAF2 TSC22D3
Column: Data_Sheet_1.xlsx-S6-Unnamed_79
Caption: = 125 and GSE57495 (n = 63), were utilized as the external validation cohorts (**Supplementary Table S1**)  Click here for additional data file

Genes (26): APPL1 BCL3 BTN2A1 CFI CHGA COCH CPN1 CSK DTX1 FES GAPT GPRC5B IL2 IL4 MASP2 PGLYRP2 PGLYRP3 PLPP4 PSMB10 PTPN6 RBCK1 SEMA7A SERPINA3 TGFB1 TNF TRAF6
Column: Data_Sheet_1.xlsx-S6-Unnamed_80
Caption: = 125 and GSE57495 (n = 63), were utilized as the external validation cohorts (**Supplementary Table S1**)  Click here for additional data file

Genes (27): BCL6 CD160 CD244 CD300LF CDC37 CLEC4C CPN2 CTSC DUSP1 EIF2B1 ERCC1 FGR IL4 IL4R LOC102724971 LSM14A MYSM1 PGLYRP3 POLR3F PSMC1 PTPRC SLC15A4 SMAD7 TGFB2 TNFRSF14 TNFSF4 TP53BP1
Column: Data_Sheet_1.xlsx-S6-Unnamed_81
Caption: = 125 and GSE57495 (n = 63), were utilized as the external validation cohorts (**Supplementary Table S1**)  Click here for additional data file

Genes (28): ALCAM ARRB2 BCL6 C3 CCR6 CDC37 CORO1A CR1 DUSP3 ELF1 HHLA2 IL18R1 IL4R IL5 LOC102724971 MEF2C NLRP6 PGC POLR3G PSMC2 PTPN22 RORA SLAMF6 TGFB3 TNFRSF4 TRAF3IP2 WIPF2 ZBTB1
Column: Data_Sheet_1.xlsx-S6-Unnamed_82
Caption: = 125 and GSE57495 (n = 63), were utilized as the external validation cohorts (**Supplementary Table S1**)  Click here for additional data file

Genes (27): BCL10 BCR CANT1 CGAS CLEC4E CORO1A CR2 DMBT1 ELF2 FCRL3 HHLA2 IL6 IRAK3 KLRK1 MLH1 NLRC3 POLR3C PSMC3 PTK2B RORC SMAD7 TICAM1 TLR2 TLR9 TRAF2 UNG ZMYND11
Column: Data_Sheet_1.xlsx-S6-Unnamed_83
Caption: = 125 and GSE57495 (n = 63), were utilized as the external validation cohorts (**Supplementary Table S1**)  Click here for additional data file

Genes (27): CD226 CEACAM1 CREBBP DRD2 DUSP10 EIF2AK4 ELF1 FCER1G FCRL3 FOXF1 FYB2 GCSAML GFI1 IL10 IL12A IRAK3 MMP12 NCKAP1 NSD2 OSCAR PSMC4 RASGRP4 RPS19 RSAD2 SASH3 TLR3 TRAF6
Column: Data_Sheet_1.xlsx-S6-Unnamed_84
Caption: = 125 and GSE57495 (n = 63), were utilized as the external validation cohorts (**Supplementary Table S1**)  Click here for additional data file

Genes (26): A2M ARL11 CCL19 CNN2 CRK DDX21 DUSP10 FCER2 GBP5 IL12B IQGAP2 MSH2 MUC20 NLRC3 NPY5R PAXIP1 PSMC5 RC3H1 SERPINB4 SHLD2 SMPDL3B TLR4 TNFSF13B TNFSF4 USP18 WNT5A
Column: Data_Sheet_1.xlsx-S6-Unnamed_85
Caption: = 125 and GSE57495 (n = 63), were utilized as the external validation cohorts (**Supplementary Table S1**)  Click here for additional data file

Genes (25): A2M ARL8A ATG5 BATF2 CCR2 CEACAM1 CNPY3 CPLX2 CRKL CTLA4 EP300 FOXJ1 FOXP3 IL12RB1 MUC19 P2RX7 PSMC6 SEMA4A SHLD3 TIGIT TNF TNFRSF13C TREX1 TRPM4 XBP1
Column: Data_Sheet_1.xlsx-S6-Unnamed_86
Caption: = 125 and GSE57495 (n = 63), were utilized as the external validation cohorts (**Supplementary Table S1**)  Click here for additional data file

Genes (27): CD36 CEACAM3 COPB1 CRP ERBB2 FCER1A FOXP3 FZD5 IL13 IL18 MASP2 MIMS2 MUC20 NFAM1 NFKBIZ PSMD1 PUM2 RIF1 SH2D1B TNFRSF1B TREML4 TREX1 UNG USP18 VPS26B XCL1 ZBTB7B
Column: Data_Sheet_1.xlsx-S6-Unnamed_87
Caption: = 125 and GSE57495 (n = 63), were utilized as the external validation cohorts (**Supplementary Table S1**)  Click here for additional data file

Genes (28): ADORA2B AKT1 ATAD5 CD300A CD74 CLC CLCF1 CTSB ENPP3 EP300 EXOSC3 FCGR2B GPATCH3 HPSE IL13RA2 IRF4 LYST MS4A2 MUC17 NLRP2B NSD2 PKN1 PSMD2 SLC11A1 TRAF2 TRAF3IP2 TREX1 TRIM6
Column: Data_Sheet_1.xlsx-S6-Unnamed_88
Caption: = 125 and GSE57495 (n = 63), were utilized as the external validation cohorts (**Supplementary Table S1**)  Click here for additional data file

Genes (29): ADCY7 ADD1 CD300A CR1 CTSH EREG F2RL1 FCER1G FFAR2 FGA IGL IL18 ITGAL MUCL1 NR4A3 PARK7 PGRMC1 PRKCZ PSMA8 PSMD3 RIGI SEC14L1 SERPINB9 SPN TOB2 TRAF6 TRIL ZBTB7B ZP3
Column: Data_Sheet_1.xlsx-S6-Unnamed_89
Caption: = 125 and GSE57495 (n = 63), were utilized as the external validation cohorts (**Supplementary Table S1**)  Click here for additional data file

Genes (25): BST2 CADM1 CD300A CTSK ESR1 EXOSC6 FCGR1A FGB FZD5 GPS2 HGSNAT IL20RB IL23A ITGAM JAK3 LILRB1 MUC15 NCKAP1 PRKDC PSMD4 PTK2B SEMA7A STAT3 TNFSF4 VSIG4
Column: Data_Sheet_1.xlsx-S6-Unnamed_90
Caption: = 125 and GSE57495 (n = 63), were utilized as the external validation cohorts (**Supplementary Table S1**)  Click here for additional data file

Genes (27): ATAD5 CCR2 CHRNB2 CRHR1 CSK CTSL CYRIB F2RL1 FBN1 FGL2 HSPH1 IL27 ITGB2 LAMP1 LTA MAPK3 MMP21 NLRP3 PARK7 PIK3AP1 PSMD5 PYCARD RC3H2 STAT6 TARBP2 TNFSF13 ZBTB1
Column: Data_Sheet_1.xlsx-S6-Unnamed_91
Caption: = 125 and GSE57495 (n = 63), were utilized as the external validation cohorts (**Supplementary Table S1**)  Click here for additional data file

Genes (27): ADD2 BTLA CD300LF CD46 CFHR4 CLU DOCK11 ELMOD2 FCER1G FCGR2A IL20RB KARS1 KLK7 KLRK1 LCP1 LILRB1 NLRP3 PARP14 PSMD7 STX7 TBK1 TIRAP TMBIM6 TNFRSF14 TSC1 VSIG4 WNT5A
Column: Data_Sheet_1.xlsx-S6-Unnamed_92
Caption: = 125 and GSE57495 (n = 63), were utilized as the external validation cohorts (**Supplementary Table S1**)  Click here for additional data file

Genes (26): B2M CEACAM8 CFP CHUK CLPTM1 CTSS FCGR2B FZD5 HCST IL18R1 LFNG NFKBID NLRP3 PAXIP1 PPARG PSMD8 SASH3 SIRPA SPPL3 TGFB1 TIRAP TNFSF4 UBQLN1 USP17L2 WIPF2 ZNF683
Column: Data_Sheet_1.xlsx-S6-Unnamed_93
Caption: = 125 and GSE57495 (n = 63), were utilized as the external validation cohorts (**Supplementary Table S1**)  Click here for additional data file

Genes (27): ADGRF5 BCL10 CD300C CUEDC2 DAB2IP ERMAP FCGR3A FCN1 FOXJ1 KIR2DL4 KLK5 LGALS1 MAPK14 MAVS NOP53 PGC PGLYRP2 PPP3CB PSMB11 PSMD9 RAB10 SHLD2 SKAP1 TGFB2 TICAM1 TIRAP ZC3H12A
Column: Data_Sheet_1.xlsx-S6-Unnamed_94
Caption: = 125 and GSE57495 (n = 63), were utilized as the external validation cohorts (**Supplementary Table S1**)  Click here for additional data file

Genes (28): ARG1 CCR7 CFHR4 CHUK CSNK2B CYBA EOMES ERMAP FCN1 FER FGA GCSAML H4C16 HCK IL33 LGALS3 MALT1 NCR3 NR4A3 PGLYRP3 PHB1 PSMD10 PTPRC RC3H2 SELENOS SWAP70 TGFB3 TNFSF13
Column: Data_Sheet_1.xlsx-S6-Unnamed_95
Caption: = 125 and GSE57495 (n = 63), were utilized as the external validation cohorts (**Supplementary Table S1**)  Click here for additional data file

Genes (29): BTNL9 C1QBP CD209 CHUK CMTM3 CST3 FER FGB HLA-DQB1 KDELR1 KLRK1 LAG3 LGALS9 LOXL3 MALT1 PGLYRP2 PLD4 PPP2R3C PSMA1 PSMD11 RBP4 RC3H1 RFTN1 RIPK2 RSAD2 SEMA7A SIN3A SLAMF6 TRPM4
Column: Data_Sheet_1.xlsx-S6-Unnamed_96
Caption: = 125 and GSE57495 (n = 63), were utilized as the external validation cohorts (**Supplementary Table S1**)  Click here for additional data file

Genes (29): APCS BCL6 CGAS CMKLR1 CSTB CTLA4 CYLD DDX21 FADD FGG FGR FOXF1 ICOSLG LAMP1 LIG4 NFKBID PGLYRP2 PGLYRP3 PIK3R4 PSMB11 PSMD12 RIF1 SERINC3 SERPING1 SLAMF8 SUSD4 TKFC TNFRSF14 TRAFD1
Column: Data_Sheet_1.xlsx-S6-Unnamed_97
Caption: = 125 and GSE57495 (n = 63), were utilized as the external validation cohorts (**Supplementary Table S1**)  Click here for additional data file

Genes (29): ANKRD17 BTNL3 CCR1 CD28 CNR1 DENND1B FCRL3 FGR FOXJ1 HAVCR2 HMGB1 HPX IFI44L IL18R1 IL18RAP KLRK1 LBP LY9 PGLYRP3 PPP3CB PROS1 PSMB4 PSMD13 PYHIN1 SIRT1 SLAMF6 TICAM1 TSPAN6 XCL1
Column: Data_Sheet_1.xlsx-S6-Unnamed_98
Caption: = 125 and GSE57495 (n = 63), were utilized as the external validation cohorts (**Supplementary Table S1**)  Click here for additional data file

Genes (29): APPL1 CD180 CD1A CD36 CFI CGAS CKAP4 CLEC4C DUSP22 GBP4 HMGB4 HRAS IL18R1 KLK7 KLRK1 LEO1 LGALS9 NFAM1 NOD2 PKN1 PSME1 RC3H1 RIPK2 SARM1 SLAMF6 SPINK5 TAB2 TNF TNFRSF13B
Column: Data_Sheet_1.xlsx-S6-Unnamed_99
Caption: = 125 and GSE57495 (n = 63), were utilized as the external validation cohorts (**Supplementary Table S1**)  Click here for additional data file

Genes (26): BCL10 BIRC2 C4BPA CCR4 CD1B CD40 CGAS CLCF1 CTSB FCRL3 GBP5 IFT54 IL18R1 IL23R LILRB4 LRCH1 MYO18A NLRP6 PGLYRP4 PRKCQ PSME2 REG3G RFTN1 SARM1 SLC27A2 STAT6
Column: Data_Sheet_1.xlsx-S6-Unnamed_100
Caption: = 125 and GSE57495 (n = 63), were utilized as the external validation cohorts (**Supplementary Table S1**)  Click here for additional data file

Genes (27): ALOX15 BIRC3 C4BPB CCR6 CD1C CD74 CTSK CYFIP1 DMBT1 FCRL3 GATA2 GBP5 GRAMD4 LILRA1 LTA PRKCZ PTPN2 RAET1E RAF1 RSAD2 SH2D1B SHLD1 SMAD7 SPINK5 STX4 TAB2 TNFSF18
Column: Data_Sheet_1.xlsx-S6-Unnamed_101
Caption: = 125 and GSE57495 (n = 63), were utilized as the external validation cohorts (**Supplementary Table S1**)  Click here for additional data file

Genes (26): ADORA2B B2M CCR7 CD1C CD1D CD46 CTSL DDX21 DEFB118 DOCK1 GATA3 GBP5 GLIPR1 GRAMD4 HSPA1A IL27 LILRB3 LYN NFAM1 PLCL2 PSME4 PTPN6 RELA SUPT6H TNFRSF13C TNFSF4
Column: Data_Sheet_1.xlsx-S6-Unnamed_102
Caption: = 125 and GSE57495 (n = 63), were utilized as the external validation cohorts (**Supplementary Table S1**)  Click here for additional data file

Genes (26): ATG5 BST2 C5AR2 CCR2 CD1E CD80 CPB2 CTSB CTSS DUSP22 DUSP3 HSPA1B LILRA2 LILRB3 MFNG MIMS2 MTOR PLCB1 PLCL2 PTPRC RELB RFTN1 SH2D1A TNFRSF13C TRIM6 ZP4
Column: Data_Sheet_1.xlsx-S6-Unnamed_103
Caption: = 125 and GSE57495 (n = 63), were utilized as the external validation cohorts (**Supplementary Table S1**)  Click here for additional data file

Genes (26): ADCYAP1 CACTIN CARD9 CD36 CD86 CPN1 CTSD DAB2IP FBXW11 FYN GPI LILRA3 MAP3K7 MLH1 MUCL1 OSCAR PLPP4 PSME4 PTPN6 PTPRC RIPK3 RSAD2 SH2D1B TMEM131L UFD1 XIAP
Column: Data_Sheet_1.xlsx-S6-Unnamed_104
Caption: = 125 and GSE57495 (n = 63), were utilized as the external validation cohorts (**Supplementary Table S1**)  Click here for additional data file

Genes (27): BTK CD4 CD46 CD74 CFB CPN2 CTSG CUEDC2 CYBA EIF2AK4 EIF2B1 FBXW11 H3C14 HSPD1 ICOSLG IFNL1 LILRA2 MCOLN2 NUDT21 PIK3AP1 PTPRC SH2D1B SKP1 SOCS5 TNFRSF13B TRIM27 TRIM6
Column: Data_Sheet_1.xlsx-S6-Unnamed_105
Caption: = 125 and GSE57495 (n = 63), were utilized as the external validation cohorts (**Supplementary Table S1**)  Click here for additional data file

Genes (25): APOB BTNL9 C1QBP CD28 CLC CLU CR1 CTSH ELF1 FAM3A FOS MICB MSH2 MUCL1 OCSTAMP PUM2 PVR RAB31 RNF26 SCRIB SRC TMBIM6 TRIL WDR5 ZNF683
Column: Data_Sheet_1.xlsx-S6-Unnamed_106
Caption: = 125 and GSE57495 (n = 63), were utilized as the external validation cohorts (**Supplementary Table S1**)  Click here for additional data file

Genes (23): ANKRD54 BCL6 CD80 CLEC4D CR2 CTSS CYLD DHX58 ELF2 EMILIN1 EXOSC6 LILRA4 MIF MYB NECTIN2 PRKD2 RIPK3 RNASE8 SCRIB SERPING1 SYK TFRC TRIM6
Column: Data_Sheet_1.xlsx-S6-Unnamed_107
Caption: = 125 and GSE57495 (n = 63), were utilized as the external validation cohorts (**Supplementary Table S1**)  Click here for additional data file

Genes (23): BCR BTN3A2 C1QA CD55 CREBBP CTSZ FPR1 FYB2 GATA3 IL27RA LILRA4 LY96 MAP3K7 MLH1 MUCL1 MUL1 NBN PIK3AP1 PSMB11 RAB7B TGFB1 TMEM178A TRIM27
Column: Data_Sheet_1.xlsx-S6-Unnamed_108
Caption: = 125 and GSE57495 (n = 63), were utilized as the external validation cohorts (**Supplementary Table S1**)  Click here for additional data file

Genes (24): ALOX15 BCL6 BTN3A1 CD160 CD300LB CD40 CLU CRHR1 CYBA DENND1B EXOSC6 FPR2 ICAM2 KLF6 LAT MSH2 MUC20 NLRX1 NOTCH2 RIGI RPS19 TGFB2 TNF TRAF6
Column: Data_Sheet_1.xlsx-S6-Unnamed_109
Caption: = 125 and GSE57495 (n = 63), were utilized as the external validation cohorts (**Supplementary Table S1**)  Click here for additional data file

Genes (25): ANGPT1 BTN2A1 C1QB CEACAM1 CFD CRK CYBB EP300 FOXP3 FPR3 GABPA HMGB4 ICAM3 LAMP3 LRRK2 LY96 MUC5B MYB PIK3AP1 POLR3A SERPINB4 SLC9B2 SOCS5 TGFB3 ZC3H12A
Column: Data_Sheet_1.xlsx-S6-Unnamed_110
Caption: = 125 and GSE57495 (n = 63), were utilized as the external validation cohorts (**Supplementary Table S1**)  Click here for additional data file

Genes (23): ABCA13 ABL1 C1QC CADM1 CARD11 CCL19 CD160 CEACAM1 CHGA CLEC4C CLU CRKL ESR1 EXOSC3 GCSAM IL31RA NDFIP1 NPPA REG3G SIT1 SPPL3 STING1 TLR3
Column: Data_Sheet_1.xlsx-S6-Unnamed_111
Caption: = 125 and GSE57495 (n = 63), were utilized as the external validation cohorts (**Supplementary Table S1**)  Click here for additional data file

Genes (22): C1R CDC37 CORO1A CRP CUL1 F2RL1 FBXO7 FYB1 FYN IFI16 ITCH JAML MOSPD2 NLRP6 OTOP1 P2RX7 PPARGC1B PSMB11 TLR4 TNFRSF21 XCL1 ZBTB7B
Column: Data_Sheet_1.xlsx-S6-Unnamed_112
Caption: = 125 and GSE57495 (n = 63), were utilized as the external validation cohorts (**Supplementary Table S1**)  Click here for additional data file

Genes (23): C1S CCR1 CD109 CHI3L1 DMBT1 FCER1A FOXP3 FYN GLMN GNL1 IGL IKBKG IRGM LEF1 LOXL3 MUC17 NKX2-3 RHBDD3 SAMSN1 SDHAF4 SPPL3 TNF XRCC6
Column: Data_Sheet_1.xlsx-S6-Unnamed_113
Caption: = 125 and GSE57495 (n = 63), were utilized as the external validation cohorts (**Supplementary Table S1**)  Click here for additional data file

Genes (23): AMBP BCL10 C2 CCR6 CHIT1 CLEC12A CR1 DOCK1 EXOSC3 GCSAM HAVCR2 HHLA2 IGLL1 IL23A MAPK14 MS4A2 NFKBIZ PSMB11 RAET1E STAT6 TAB3 TICAM2 TNFRSF1B
Column: Data_Sheet_1.xlsx-S6-Unnamed_114
Caption: = 125 and GSE57495 (n = 63), were utilized as the external validation cohorts (**Supplementary Table S1**)  Click here for additional data file

Genes (21): BST2 BTRC C3 CCR7 CD244 CD55 CORO1A CR1 CR2 DUSP3 FCER1G IKBKB IRAK3 MZB1 NCR3 PSMA8 RIOK3 SAMHD1 SLC11A1 TAB3 TP53BP1
Column: Data_Sheet_1.xlsx-S6-Unnamed_115
Caption: = 125 and GSE57495 (n = 63), were utilized as the external validation cohorts (**Supplementary Table S1**)  Click here for additional data file

Genes (22): AP2A2 C3AR1 CD84 CMTM3 CR2 CREB1 DUSP10 FCGR1A IL23A IRAK1 IRAK3 LTA MUC15 PLCG2 PLPP4 PRKD2 RPS6KA5 SAMHD1 STAT6 TGFB1 TKFC TRAF2
Column: Data_Sheet_1.xlsx-S6-Unnamed_116
Caption: = 125 and GSE57495 (n = 63), were utilized as the external validation cohorts (**Supplementary Table S1**)  Click here for additional data file

Genes (20): APPL1 ATP7A C4A CLEC6A CMKLR1 CREBBP CSK CYRIB DUSP10 EIF2B1 IRAK2 MBL2 NCR3 PADI2 PGLYRP1 SIN3A SUPT6H TGFB2 TRAF6 ZFPM1
Column: Data_Sheet_1.xlsx-S6-Unnamed_117
Caption: = 125 and GSE57495 (n = 63), were utilized as the external validation cohorts (**Supplementary Table S1**)  Click here for additional data file

Genes (22): AP1G1 APBB1IP APPL1 C4B CD300LB CD300LF CD46 CRIP2 CRK ELF1 ENPP3 FCGR2A IFT54 IL33 IRF1 MAP3K7 MUC16 SHLD3 SPACA3 TGFB3 TKFC TNFSF4
Column: Data_Sheet_1.xlsx-S6-Unnamed_118
Caption: = 125 and GSE57495 (n = 63), were utilized as the external validation cohorts (**Supplementary Table S1**)  Click here for additional data file

Genes (22): ANKRD17 BTK C1RL C4BPA CCR2 CD22 CRP DDOST ELF2 FCGR2B GAB3 IRF3 LRRC32 PADI2 PDPK1 PSMF1 PTPN22 SERPING1 SHLD2 TMIGD2 TREX1 WIPF2
Column: Data_Sheet_1.xlsx-S6-Unnamed_119
Caption: = 125 and GSE57495 (n = 63), were utilized as the external validation cohorts (**Supplementary Table S1**)  Click here for additional data file

Genes (23): APPL1 C4BPB CD47 CNR1 DDX3X DOCK11 FCGR3A FYB2 GPRC5B IRF4 LYST MUC17 OSCAR PSMD6 PTPN22 RC3H2 SHLD3 STAP1 SUSD4 TFRC TICAM1 TNF TNFRSF4
Column: Data_Sheet_1.xlsx-S6-Unnamed_120
Caption: = 125 and GSE57495 (n = 63), were utilized as the external validation cohorts (**Supplementary Table S1**)  Click here for additional data file

Genes (21): A2M APOBEC3D C5 CD244 CD300A CNR1 CRKL FCN1 GATA3 GCSAML HMGB4 IRF7 LSM14A RIF1 RNF168 SOCS5 STAP1 TGFB1 TNFAIP3 UNG USP18
Column: Data_Sheet_1.xlsx-S6-Unnamed_121
Caption: = 125 and GSE57495 (n = 63), were utilized as the external validation cohorts (**Supplementary Table S1**)  Click here for additional data file

Genes (23): C4BPA C5AR1 CD59 CLEC4E DEFA1 DEFB104A DOCK10 FER FFAR3 GATA2 HMGB4 ITGAM MUC20 NSD2 OCSTAMP PGC PTPN22 PTPN6 RC3H1 TMC6 TNF TREX1 ZBTB46
Column: Data_Sheet_1.xlsx-S6-Unnamed_122
Caption: = 125 and GSE57495 (n = 63), were utilized as the external validation cohorts (**Supplementary Table S1**)  Click here for additional data file

Genes (23): ADCY7 ANKRD54 C4BPB C6 CLEC4E COL1A1 DEFA4 DEFB127 EP300 FFAR2 FGA GBP1 IL23R ITFG2 ITGB2 PARP1 PHB1 PLA2G2D PTPRC THOC1 TNFAIP3 VSIG4 WNT5A
Column: Data_Sheet_1.xlsx-S6-Unnamed_123
Caption: = 125 and GSE57495 (n = 63), were utilized as the external validation cohorts (**Supplementary Table S1**)  Click here for additional data file

Genes (22): BCL3 C7 CD300A CFD COL1A2 CTLA4 CYFIP2 DEFB129 ESR1 FGB GBP1 GFI1 LOC102724971 MAPK14 PDAP1 PRKCZ REG3G TLR9 TNFRSF1B TNFSF4 USP17L2 XBP1
Column: Data_Sheet_1.xlsx-S6-Unnamed_124
Caption: = 125 and GSE57495 (n = 63), were utilized as the external validation cohorts (**Supplementary Table S1**)  Click here for additional data file

Genes (21): ACOD1 C1QBP CCR2 CLEC4C F2 FCRLB FGG FZD5 GREM1 KRAS LAT MAP3K8 PARK7 PSEN1 PSMA8 PYHIN1 SASH3 SIRPA SMPDL3B TP53BP1 TUSC2
Column: Data_Sheet_1.xlsx-S6-Unnamed_125
Caption: = 125 and GSE57495 (n = 63), were utilized as the external validation cohorts (**Supplementary Table S1**)  Click here for additional data file

Genes (21): C3 C5AR2 C8A CHRNB4 COL2A1 CSF1 CUEDC2 CYB5R3 F2RL1 FGR FOXP1 IFNK LBP MUC19 PSMA8 SERPING1 SHLD1 SHLD2 SLC9B2 TYRO3 VSIG4
Column: Data_Sheet_1.xlsx-S6-Unnamed_126
Caption: = 125 and GSE57495 (n = 63), were utilized as the external validation cohorts (**Supplementary Table S1**)  Click here for additional data file

Genes (21): ACOD1 ATAD5 C1QA C5AR2 C8B CHRNB2 COL3A1 CSF1 CSF1R DIAPH1 FCER1G KLRK1 MUC21 NFAM1 NLRP3 PGLYRP4 PPARGC1B RIF1 TNFRSF21 TRAF2 TREML4
Column: Data_Sheet_1.xlsx-S6-Unnamed_127
Caption: = 125 and GSE57495 (n = 63), were utilized as the external validation cohorts (**Supplementary Table S1**)  Click here for additional data file

Genes (21): AGA APPL2 C8G CSF1R CSF2 CTSB FCGR1A LTF NLRP2B NLRP3 NR1H2 NR4A3 PGLYRP2 PTGER4 RAET1E REG3G SARM1 SMPDL3B TNF TNFRSF21 TRAF6
Column: Data_Sheet_1.xlsx-S6-Unnamed_128
Caption: = 125 and GSE57495 (n = 63), were utilized as the external validation cohorts (**Supplementary Table S1**)  Click here for additional data file

Genes (21): ADORA2B AICDA C1QB C4BPA C9 COL17A1 CSF3 CTSG CUEDC2 DDX60 DNASE1 FCGR2A FFAR2 GLI3 GPLD1 LYN MUC15 NDFIP1 PGLYRP3 TAB2 TIRAP
Column: Data_Sheet_1.xlsx-S6-Unnamed_129
Caption: = 125 and GSE57495 (n = 63), were utilized as the external validation cohorts (**Supplementary Table S1**)  Click here for additional data file

Genes (19): C1QC C4BPB CD200R1 CPB2 CSF3R CTSK DHX58 DNASE1L1 ERMAP FCGR2B GNRH1 GPS2 GRAMD4 IL34 PRKCZ PTPRC SEMA7A STK11IP VTN
Column: Data_Sheet_1.xlsx-S6-Unnamed_130
Caption: = 125 and GSE57495 (n = 63), were utilized as the external validation cohorts (**Supplementary Table S1**)  Click here for additional data file

Genes (20): C1R CD300LF CHUK CPN1 CTSL DNASE1L3 FCGR3A GRN IFNL1 IL34 MAPK3 MUC19 MUL1 OTOP1 RAB27A RFTN1 SLAMF6 TNFSF13 TNFSF4 ZP3
Column: Data_Sheet_1.xlsx-S6-Unnamed_131
Caption: = 125 and GSE57495 (n = 63), were utilized as the external validation cohorts (**Supplementary Table S1**)  Click here for additional data file

Genes (18): ANGPT1 C1S CCR2 CFHR5 CGAS CPN2 CRTAM CTSS CYFIP1 DYNC1H1 FCN1 NLRX1 PGLYRP2 PIK3R6 PYCARD RAET1E RARA TNFRSF14
Column: Data_Sheet_1.xlsx-S6-Unnamed_132
Caption: = 125 and GSE57495 (n = 63), were utilized as the external validation cohorts (**Supplementary Table S1**)  Click here for additional data file

Genes (20): ADORA2B AGL ARRB2 C2 CD19 CR1 DAB2IP FCN2 FCRL3 GPR17 IL18R1 KLK7 PGLYRP3 PSME4 RELB TBK1 TICAM1 TMEM190 UNG ZC3H12A
Column: Data_Sheet_1.xlsx-S6-Unnamed_133
Caption: = 125 and GSE57495 (n = 63), were utilized as the external validation cohorts (**Supplementary Table S1**)  Click here for additional data file

Genes (20): B2M BCL10 BCL3 C3 CD59 CNOT7 CPB2 CR2 CYBA DCST1 DOCK2 FGA LRG1 MAP3K1 MILR1 MYSM1 NDFIP1 PLCL2 WAS ZNF784
Column: Data_Sheet_1.xlsx-S6-Unnamed_134
Caption: = 125 and GSE57495 (n = 63), were utilized as the external validation cohorts (**Supplementary Table S1**)  Click here for additional data file

Genes (20): BCL6 BTNL9 C4A CD81 CPN1 CREB1 DSC1 FBXW11 FERRY3 FGB GPR18 IL23R IL33 MNDA NKX2-5 NLRC5 NSD2 SH2D1B SLAMF6 UBQLN1
Column: Data_Sheet_1.xlsx-S6-Unnamed_135
Caption: = 125 and GSE57495 (n = 63), were utilized as the external validation cohorts (**Supplementary Table S1**)  Click here for additional data file

Genes (19): C4B CD177 CGAS CPN2 CREBBP CYLD DSG1 FGG ICOSLG LOXL3 MRGPRX2 MUC1 NOP53 PYHIN1 RC3H1 RORA RSAD2 TAFA3 ZP3
Column: Data_Sheet_1.xlsx-S6-Unnamed_136
Caption: = 125 and GSE57495 (n = 63), were utilized as the external validation cohorts (**Supplementary Table S1**)  Click here for additional data file

Genes (19): C4BPA CLC CR1 CRHR1 CTSB DDX21 DLL1 DSP FCRL3 FGR FZD5 HAVCR2 HCK IL23R MUC2 PTAFR PUM2 RAET1L RORC
Column: Data_Sheet_1.xlsx-S6-Unnamed_137
Caption: = 125 and GSE57495 (n = 63), were utilized as the external validation cohorts (**Supplementary Table S1**)  Click here for additional data file

Genes (18): ATAD5 C4BPB CD209 CD22 CD55 CEACAM1 CR2 CRK CTLA4 CTSK FOS GBP5 GPER1 GPR183 KLRK1 MUC3A TNFRSF14 TRIM6
Column: Data_Sheet_1.xlsx-S6-Unnamed_138
Caption: = 125 and GSE57495 (n = 63), were utilized as the external validation cohorts (**Supplementary Table S1**)  Click here for additional data file

Genes (18): C5 CCL19 CD28 CD84 CREBBP CRKL CTSL DENND1B EEF1A1 EXOSC6 LILRA4 MUC4 NLRP2B PIK3R4 SARM1 SHLD1 TNFRSF13C ZC3H12A
Column: Data_Sheet_1.xlsx-S6-Unnamed_139
Caption: = 125 and GSE57495 (n = 63), were utilized as the external validation cohorts (**Supplementary Table S1**)  Click here for additional data file

Genes (19): ADCYAP1 AP1G1 C6 CLU CRHR1 CRP CTNNB1 DTX3L EEF2 FPR1 GPS2 IL27RA MAVS MUC5AC NDFIP1 PGLYRP1 SEMA4A TAB2 UBE2K
Column: Data_Sheet_1.xlsx-S6-Unnamed_140
Caption: = 125 and GSE57495 (n = 63), were utilized as the external validation cohorts (**Supplementary Table S1**)  Click here for additional data file

Genes (20): ANO6 ATG5 C7 CRK CTSS DDX1 FPR2 GPX1 GRAMD4 HLA-E IL33 LOC102724971 MIMS2 MUC17 MUC6 NFAM1 NFKBIZ PTPRC SERPINA3 STX7
Column: Data_Sheet_1.xlsx-S6-Unnamed_141
Caption: = 125 and GSE57495 (n = 63), were utilized as the external validation cohorts (**Supplementary Table S1**)  Click here for additional data file

Genes (19): AHSG C8A CD36 CRKL CYLD DHX9 HLA-F LOXL3 MUC7 NMI PTPRJ PYDC2 RFTN1 RIGI SH2D1B SLC11A1 SLC15A4 TMEM176B ZBTB46
Column: Data_Sheet_1.xlsx-S6-Unnamed_142
Caption: = 125 and GSE57495 (n = 63), were utilized as the external validation cohorts (**Supplementary Table S1**)  Click here for additional data file

Genes (19): C8B CCR6 CD40 CFD CLC CRP CX3CR1 CYFIP1 ELANE ESCO2 FPR3 GRN HLA-G IL33R MYD88 NFKBID PVR SIRPA SPN
Column: Data_Sheet_1.xlsx-S6-Unnamed_143
Caption: = 125 and GSE57495 (n = 63), were utilized as the external validation cohorts (**Supplementary Table S1**)  Click here for additional data file

Genes (20): ABR C8G CANT1 CD40LG COCH DAB2IP HAVCR2 HMGB1 IL27RA LY96 MAPK14 MUC17 NECTIN2 NFKB1 NKX2-3 PSME4 RAPGEF1 SERPINB1 STAT3 TRIM6
Column: Data_Sheet_1.xlsx-S6-Unnamed_144
Caption: = 125 and GSE57495 (n = 63), were utilized as the external validation cohorts (**Supplementary Table S1**)  Click here for additional data file

Genes (19): ABL1 C9 CD74 CLEC4C CYBA HMGB2 MAPK14 MCEMP1 MUCL1 NFKBIA OSCAR PHPT1 PLCL2 PSMA8 RAC2 SKAP1 SOCS5 STAT6 ZFPM1
Column: Data_Sheet_1.xlsx-S6-Unnamed_145
Caption: = 125 and GSE57495 (n = 63), were utilized as the external validation cohorts (**Supplementary Table S1**)  Click here for additional data file

Paper: PMC7545319 (part 2 of 10)
